Gene lists read by software from the paper's tables and supplementary files (Rummagene). Names were converted to human gene symbols, whatever the organism studied; row order is not kept.

Genes (6): L1CAM CXCL12 MUC1 CCL2 IL6 CX3CL1
Column: cancers-13-04594.nxml--Class_of_Molecules

Paper: PMC8467801
